Paper: PMC2962691
Source: Rummagene, which extracts columns of genes from supplementary tables. Genes are given as human symbols even where the study used another organism, and not in the table's order.

Column: v1.xml-Table_1-Antibody
Genes (11): DNMT1, ENO2, GFAP, HDAC1, HDAC2, MBD2, MBD3, MTA2, PHF1, RAC1, RPL26
